Source: Rummagene, which extracts columns of genes from supplementary tables. Genes are given as human symbols even where the study used another organism, and not in the table's order.

Genes (13): CDK1 CREBBP FOXO1 HDAC1 HIF1A HMGCR IGF1R MAP2K1 PPARGC1A PRKAA1 PRKAA2 SIRT3 SOD2
Column: 41598_2025_11592_MOESM1_ESM.xlsx-Edge_and_Node_Table-term_ID

Genes (31): ADORA1 ALOX5 ATP5F1B CA1 CDC34 CDK1 CREBBP EPHX2 ESRRB FOXO1 HDAC1 HIF1A HMGCR HSD11B1 IDH2 IGF1R MAP2K1 MAP4K4 NTRK1 NTRK2 NTRK3 PDE2A PPARGC1A PRKAA1 PRKAA2 PRKDC PTGS1 RELA SIRT3 SOD2 UBB
Column: 41598_2025_11592_MOESM1_ESM.xlsx-Common-PPARGC1A

Genes (25): ADORA1 ALOX5 ATP5F1B CDC34 CDK1 CREBBP EPHX2 FOXO1 HDAC1 HIF1A IGF1R MAP2K1 MAP4K4 NTRK1 NTRK2 NTRK3 PDE2A PPARGC1A PRKAA1 PRKAA2 PRKDC RELA SIRT3 SOD2 UBB
Column: 41598_2025_11592_MOESM3_ESM.xlsx-Docked_PDB_ID-Protein; 41598_2025_11592_MOESM3_ESM.xlsx-AutoDock_results-Protein; 41598_2025_11592_MOESM3_ESM.xlsx-Schrodinger_Scores-Protein

Paper: PMC12264099
